Source: Rummagene, which extracts columns of genes from supplementary tables. Genes are given as human symbols even where the study used another organism, and not in the table's order.

Genes (1375): PGM1 PTPRK SEMA7A CLIC1 CFD MEGF11 SLC12A5 AFM NRP2 NSG1 TFAP2D PTPRD TMED4 CSF1 COL12A1 GALNS TGFBI HRNR RPS12 MGP H3-7 DNAJC3 SERPIND1 H4C1 CPD AMY2B F13A1 H2BC12 BST1 EDIL3 SMPDL3A HMGB1 DSC2 TREM2 PTPRN GGH PKM NPEPPS PGK1 MYL6 HAS1 ALB KRT3 NBL1 PLXNB3 LYNX1 PCDHGC5 SOD1 UCHL1 HLA-G FSTL3 PRRG1 PRAP1 MARCKSL1 RPS6 MGAT1 MCAM MFAP4 C2 NEB TUBB4B MLEC HTRA1 SFRP2 ATRNL1 S100A6 PMEL MRC2 CRYM PHGDH AMY2A GALNT18 SHISA6 SEMA3B COL3A1 ADGRB3 BCAN HLA-DRB1 ATP5F1A NPTX2 HBA1 SIGLEC14 RTBDN LRTM2 PCBP1 LEFTY2 ATP1A1 CAMK2B TAGLN2 SORCS1 UBE2N CACNA2D3 RPL28 EEF1A2 AGER PCOLCE HK1 ZP2 ACTBL2 HSPA8 SERPINF2 SIGLEC9 PDIA3 CTSZ NLGN1 EMC10 RCN1 CHST10 CSPG4 SEMA6D CACHD1 LOC102724971 CUTA LAMP5 GOT2 NFASC HLA-DRA GMFB APOA1 OSCAR RPS7 TMPRSS5 THBS1 VNN1 SGSM2 RPL6 RNF123 B2M CRABP1 ELAVL1 A1BG PCBP2 FAM20B MAN2A1 SYT7 EIF4A1 PRCP BCHE PRSS2 RPL9 C1QC SERPING1 NLGN2 SPON1 ADAM11 CLU MGAT5 PLG PCDH7 FREM2 WBP2 STMN3 PABPC1 RPL35A SLC25A5 NPTX1 GOLGA3 TAFA5 REV3L FBLN5 CRP STC2 SPINT1 PSAP HEPACAM SRSF3 PFN1 C1QA CPS1 UBE2V1 GPLD1 HYI MANEAL CDH13 RPL26 RPS9 GAPDH VWC2 U2AF2 HSP90AA1 S1PR1 GPI PDGFRB HP IGFBP4 AEBP1 CALCA JAM3 CSF1R KLK10 CALY LBP CDH10 RPS15A NTRK2 SFPQ NPDC1 SERPINA6 EDN3 KIAA0319 CACNA1C LAMP2 COX16 FAM241B MASP1 HSPA2 ABI3BP ACYP1 ATP1A2 QSOX2 GANAB HMGXB4 PEBP4 ST6GAL2 NECTIN2 EEF1G ATP1B2 CELSR2 DCBLD2 LMAN1 ICAM2 TPP1 NTRK3 RPL7A RNF13 NME1 LRP1B COL14A1 ZNF469 HPR B3GAT3 IGFALS NME2 BSG TUBB VWF KCTD12 POMGNT1 TWSG1 ADGRG1 LMNA EXOC5 EGFR TNFRSF21 ACP1 ECRG4 SPOCK2 GBA1 ERP29 ANGPTL7 IGFBP5 MERTK VCAN APOC3 FLRT1 PLEKHB1 NDRG2 WFDC1 NAGPA CDH20 NRXN2 XYLT1 ITM2C EFCAB14 APLP1 ANXA1 GGCT LRP8 NUTF2 PIK3IP1 PI16 VSTM2A ANP32A HNRNPA2B1 ACVR1B C4BPA EFEMP2 CFB QSOX1 OMG NXPH3 OPTN ANGPTL2 DCD MOG CNTNAP4 PRSS3 HYAL1 NDRG4 MDH1 LUM S100A4 KCNS1 GNPTG PTPRM SLC38A10 PCDHGC3 CA10 TMSB10 RBMX PTPRT ITGA7 MAN2A2 CYTL1 RGMA ANPEP C3AR1 MYH11 HSPA9 VDAC3 FGFR2 DRAXIN TALDO1 SERPINA5 RPL31 ITIH1 EPHA6 KLK11 MAN1C1 PCSK2 MATN2 PRDX2 HS6ST3 FKBP2 EPHA7 PLD3 VSTM2B HSPA1A DSG2 LAMP1 WDR1 C6 LECT2 CDH15 VSIG4 HAVCR2 CHMP4A GALNT16 FAM174A PCMT1 MSLN ADGRL1 FBLN2 PON3 CD55 SLC39A10 FABP3 CADM1 OLFM2 VIM C16orf89 LTBP4 LGALS1 ITIH5 GALNT7 FRRS1L CXCL16 GOLM1 NEGR1 COL6A2 BPNT2 UBQLN2 YWHAH MT3 GLG1 PBXIP1 TRIL C4B CCT2 IDH1 SCRG1 APOB PDGFB STMN2 CGREF1 CA1 RNASE2 IDS CTHRC1 SET SGCE FLNA NSF ABCC2 PNPLA8 EFNB3 HSPB1 ECM2 RELT PRG4 MGAT2 GPR37 LAMB2 ROBO4 IFI30 ITIH3 C8B CACNA2D1 AMBP RNH1 SEMA6A RPS16 CD59 EPHB6 ROBO1 CCK VDAC2 IGF2 F12 CTSD GAA REG1A PPIA FAU CHIT1 NOL9 TIMP2 CFHR2 RPL23 SF3A1 MASP2 PMCH SEMA4B NAGLU DPEP2 FSCN1 SLC3A2 RPS10 ADAM17 ANTXR1 CLTC CD14 GSS SCN3B CNTN1 PSMB6 ADAMTS4 HSP90AB1 EPDR1 DLD COL6A3 RPL11 AQP4 MAN2B2 NEU1 SERPINA1 PGAM2 RPLP2 SHISA7 C7 VCL FRZB ALDOC HBB DCHS1 DSC3 LAYN SCG5 IGFBP2 LSR C18orf63 SPINT2 KNG1 IGFBPL1 TBCA WDHD1 PRKDC SHISA5 FUBP3 CALM1 KRT35 ULBP2 USP37 ADGRL3 CADM3 VASN CCT5 MXRA8 FABP5 FGL2 GRIA4 COCH PTPRS CFHR3 PKLR YWHAB YWHAG NCAM1 IL6ST TMEM25 NUCLEOLIN VMO1 GDI1 NRXN3 MYOC RTN4RL2 FCGR3A CNTN2 WSCD1 SFRP4 LTBP1 POSTN ADRA1D SLC25A6 KIT DISP3 CDK5RAP2 ICAM5 ADAM22 F9 CST6 DDAH2 C4A GPR158 DPP7 MMP17 TAGLN TMEM132C RPS27A RPS4X CPB1 APOL1 DLST CHAD THBS2 SMPDL3B HNRNPU LINGO3 SERPINA4 PLXNA1 PON1 GALNT10 CDH6 ENDOD1 CXCL12 CTSF OSMR BTD PPBP PRDX1 RNASE6 SLITRK4 TMEM132D LILRA3 GSN BCAM CXADR CALB1 SOD3 GDF11 MYL1 MYH14 C1QBP MCM3AP ANXA2 AGA SUSD5 HNRNPK ISLR UNC45B SCG2 SERPINI1 NPTXR PROC ATP1B1 MINPP1 FGB TK2 DSC1 CPN1 PAPPA2 CLMP FLNC EMILIN3 CCDC126 ITIH2 ACE CST3 ATRN CDH7 B3GNT9 AP2B1 EZR ORM2 GOLIM4 PCDHGA11 H2AC21 EXOC3L4 CLSTN3 CDH11 RPS19 OGN NPTN HNRNPM OLFML3 HAGH GAP43 SIL1 ERP44 MANBA TPBG DPP6 DDX46 SEMA3C GRB2 TMEM108 PCSK1N OAF AKR1A1 VDAC1 KRT9 NRCAM SLITRK1 FXYD6 LRRTM2 MEGF8 HEXB IGFBP6 CNTNAP2 METRNL BASP1 QPCT RAN HNRNPF CANT1 SAE1 RPS3 CD200 DGCR2 TMSB4X GNS STAB1 PLXNB2 LAMA5 LAIR1 COMP GASK1B NENF CCT3 COL4A2 CD163 ADGRB2 DNER HSPA5 ECM1 CD44 F10 C9 ACTA1 GPC1 PROCR IGLON5 HSPA13 SPRN GABARAPL2 F5 HS6ST1 KIAA0319L CHI3L1 OMD SGSM3 ASAH1 PRRT1 SELENOM SLK ERAP1 CHL1 APOD CNR1 RBP4 CTAGE8 INTS4 JCHAIN CTSL VCAM1 SERPINA7 ROBO2 LRRC4 TPM3 SAA1 LDHB FUBP1 MDH2 C1QTNF5 EEF1A1 FAIM2 SORCS3 LAMA4 FAM20C C5 MYH9 YWHAE LCAT PRL PCDH1 MSN SERPINB1 SAA4 ADAMTS2 TNXB NCSTN UNC5D CLCNKB RPL12 TNR ST8SIA3 CHGB CTSC RPL23A SFN CCN3 LTBP2 CHI3L2 KYNU NRP1 SPP1 CBR1 ATF6B NEFH CRTAC1 GALNT6 THBS4 NXPH1 FSTL1 ANXA5 UBE2L3 TMEM132A ATP6AP1 RPS2 NOTCH2 KIAA1549L RBMY1A1 CTSH MIF CLEC3B HNRNPAB IGF2R FKBP1A TNFRSF12A SPINK6 PRDX5 SH3BGRL NECTIN3 CREG1 GABARAPL1 SERPINE2 PPIB PCDH19 GOLM2 ADAM9 RPL13 YTHDC2 NUCB1 SLITRK5 RPL38 HNRNPD MYDGF FCGRT SYT11 MAG FBN1 LRRN1 LGALS3 PROS1 ICOSLG BGN NPY SARAF LFNG B4GAT1 FAM171A1 KLKB1 PNOC LINGO1 GM2A ARID5B PCSK1 PAM OPCML CNTN6 NUCB2 CA4 GLRX HLA-A APOC2 H1-2 PTPRR MELTF SEMA4D FURIN DAG1 CALB2 CLSTN2 NECTIN1 H2AC11 PDGFA PIGR RPS5 GPNMB CD99L2 LTF LGALS3BP FUCA2 RPL13A PLD4 KLK6 DYNLL2 CTSB DNASE2 FBLN7 RNASE1 KRT7 F13B GALNT17 ENO2 MARCKS S100A11 IL18BP ITGA6 MRC1 CPB2 SLC25A3 COL6A1 VTN C1QTNF1 STIP1 BDNF ADGRB1 CLN5 NPC1 AGT PAPLN PCDH9 CHRD CSF2RA APOF PDIA6 PGLYRP2 GAS6 YME1L1 SCUBE1 CPE JAM2 AZGP1 SEZ6L HLA-B HPRT1 ACYP2 SHMT2 CD84 PSMA4 GFRA3 APOA2 FCGR2A AK1 FMOD PCDHB16 APOM PTPRZ1 FGFR3 LAMC1 ST3GAL6 RAD23B SRP14 RTN4R EXT1 NEO1 TNC WFIKKN2 DCC TGOLN2 GDI2 ERBB4 CLEC11A PDYN TUBA1B HAPLN2 C1RL SLC24A2 MMP14 VAPA EFNB1 C1QTNF4 ST8SIA5 GJA1 NPC2 KRT18 RAB7A AKR1B1 VWA1 CDH8 XRCC5 SNRPD3 CHST15 MMP2 CSTB PLA2G15 GALNT2 POFUT4 SQSTM1 RPL3 DDX21 CNDP1 ARSA PTBP1 NDST3 FGG IL1RAPL1 CORO1A TXNDC5 NID1 RPS28 SCG3 ISLR2 L1CAM CEL PILRA HPX DST APP CLTA ITM2B PTN CTSS EFNA3 B4GALT1 TAC1 NPPC SEZ6 IGLL1 HLA-DRB3 LILRB4 TIMP4 OXT LYZ YIPF3 KRT1 IGLL5 GLO1 B4GALNT1 LRP11 SPTA1 CNTN4 C1S NPM1 PIGO MIA FKRP RPL7 CTBS C1orf56 PTHLH IL1RAP SHH RPL35 ADA2 CBLN1 H3-3A TMEM132E CNTNAP5 FCGBP SERBP1 LRG1 HSPG2 BRINP1 MMRN2 SORCS2 SEMA6B ELN GALNT13 GFRA1 PRRT3 ATP5F1B FSTL4 COL15A1 HYDIN RPL29 UBE2V2 DCN PCDH17 SPAG6 AHCY PLXDC1 SELENBP1 CHGA IGSF21 ADAMTSL4 APOH PLXDC2 HSPE1 PPIC ADAM23 CALML3 LRRC4B NRXN1 NTNG1 F2 DBI TXNDC17 PCP4 TIMP1 DDAH1 GSTM2 CDH2 PSAT1 B3GALNT1 CRISPLD1 EIF5A ARHGDIB CPXM1 TF CFL1 NRN1 LMAN2 RAD23A ATP6AP2 VIT CALR YWHAZ PFN2 ACHE EFNB2 PARK7 SORL1 PRKCSH RPL27 ABCA2 CP ACTN4 FAT2 TXN APLP2 NONO CPQ CA3 KRT10 COLEC12 ADAM10 CACNA2D2 MANSC1 ARRB2 CPN2 ENTPD6 GGT7 CHID1 HYOU1 C11orf87 NOTCH3 LAMC3 RPS13 PTPRG F11 B3GNT2 MAP3K11 HEG1 ARHGDIA RPL34 FCN3 BMP6 C8A PRDX6 CHRDL1 RPLP0 C1QTNF3 CCDC13 RGMB SORT1 SLITRK3 SEC23IP ARF1 C3 SDF4 PTMA SNED1 ATOX1 SHBG SIAE DMKN CPVL SMOC1 TAC3 SLC4A1 NTM SRPX NT5E SELPLG ENO1 NCMAP RPSA STX12 CPXM2 APOC1 TFRC SERPINF1 IGFBP7 GPX3 CHST8 MAN1A2 CCL14 RNASET2 SELENOP UBA1 VWA7 ADAM28 KRT6A PLOD3 MYL12A ABHD14A THY1 AKR1C1 LYVE1 TPST1 PTPRN2 PCDHAC2 BNC2 CBLN4 GSTP1 RPL8 COL1A2 KLK7 ADAMTS1 LDHA PGRMC1 ORM1 LCP1 DDX39A PGAM1 TUBA4B MB HABP2 IGSF8 CST1 TCN2 ENPP5 XXYLT1 RELN LSAMP GLDN JAML IGFBP3 GFAP ALDOA C8G SUMF2 COL5A1 FN1 SERPINC1 EMILIN2 CADM2 IGSF1 SIRPA COTL1 SERPINA3 CDH4 RPS18 EPHA10 PEPD RPL27A ESAM CFI PDIA4 BACE1 EEF2 RACK1 PVALB PTGDS HSP90B1 CARTPT RPL4 MAP1LC3B SBSN GSTO1 ART3 UNC5B A2M ST6GALNAC1 RPS8 UQCC4 PRSS1 PEBP1 TYRO3 ICAM1 HEXA CYCS GALC KRT8 KRT2 UGT8 CDH22 COL16A1 FETUB CPM ESD OLFM1 AMPH MST1 CD58 VCP FGA PVR CEND1 ANG NAXE SCGB1A1 KRT14 GRP PENK C1R CLSTN1 GALNT1 AGRN QDPR TPI1 AHSG COL18A1 FSTL5 HRG PTPRJ RPS20 SPON2 ADAM15 LAMB1 GPR37L1 SPOCK3 APOE SEMA3G CHST6 PRNP SYT4 CNTN3 GDA NRGN RNASE4 PTPRF RPS14 CNTFR APOA4 LRP1 WDR87 NELL2 TRHDE FAM3A PRDX3 GC LY6H CDC5L DPP10 CD248 DDR1 EXTL2 PHB1 MFGE8 FGFR1 SCN2B RPS25 METRN VAMP1 PRELP RAB1A GFRA2 EFNA1 CAMK2A CDH18 VGF IMPA1 DPT GRIA2 P4HB SPOCK1 GOT1 CHST14 CCT6A SPRING1 RARRES2 MMP11 GPR180 FAM3C DIPK1C DNAAF1 COL1A1 DIPK2B MESD MAN1A1 STMN1 PCDH10 GINM1 EFEMP1 SH3BGRL3 RPL15 CCER2 DKK3 CD99 CDK9 SST BTN2A1 RPL22 CD109 SPARCL1 ALCAM SEZ6L2 EPHA5 LGI1 LPA CAPG NCAN SKIC2 SUMO2 CEMIP PODXL2 RPS23 APMAP SPARC MAN1B1 MSTN PSMD12 NID2 CTSO H2BC26 ITIH4 PLTP AXL MDGA2 HNRNPA1 UNC5C GALNT12 SLC39A6 CFH NXPH4 INAFM1 ACTB ENPP4 SCN4B CD5L SELL LILRA2 ABCA1 RTN4RL1 MDGA1 C1QB CNTN5 PCDH8 CA11 ARMH4 NCAM2 NELL1 HILPDA HLA-C ADM CBLN3 HNRNPC SULF2 HGFAC HSPD1 ACAN TTR LMTK2 PABPN1 LAMA2 CKB KRT17 EFNA5 CADM4 FBLN1 AJAP1 EPHA4 TGFBR3 ENPP6 SERPINA2 DHX9 TKT CDH5 PHB2 FUCA1 ENPP2 MYRF
Column: JNC-168-115-s001.xlsx-Module_allocation-Protein

Paper: PMC10952667
